Paper: PMC4243368
Source: Rummagene, which extracts columns of genes from supplementary tables. Genes are given as human symbols even where the study used another organism, and not in the table's order.

Column: 13039_2014_Article_73.nxml--Unnamed_3
Caption: Candidate DMRs on chromosomes 18 and **2**  Characteristics of the regions testedTIAM1HUNKOLIG2C21orf129C2CD2TSPEARITGB2RAX NM-013435BCL2NM-000633NR1P1DYRK1A
Genes (5): C2CD2, DYRK1A, ITGB2, TIAM1, TSPEAR
